Paper: PMC9986671 (part 48 of 57)
Source: Rummagene, which extracts columns of genes from supplementary tables. Genes are given as human symbols even where the study used another organism, and not in the table's order.

Column: 41598_2023_30892_MOESM3_ESM.xlsx-GSE48350-Unnamed_1044
Caption: infection (Fig. 1a and Supplementary 1). Pathway Analysis of upregulated genes showed AGE-RAGE and p5**3**  Supplementary Information 3
Genes (11): ACTR8 AP2B1 BIVM CDC25A CPEB4 N4BP1 OPA1 RHOC RPUSD2 SSX2IP TMEM259

Column: 41598_2023_30892_MOESM3_ESM.xlsx-GSE48350-Unnamed_1045
Caption: infection (Fig. 1a and Supplementary 1). Pathway Analysis of upregulated genes showed AGE-RAGE and p5**3**  Supplementary Information 3
Genes (11): ACLY ELL HIF1AN PPIG RAD51D RNF31 RNF44 SNX5 TAF6L TMUB2 UMPS

Column: 41598_2023_30892_MOESM3_ESM.xlsx-GSE48350-Unnamed_1046
Caption: infection (Fig. 1a and Supplementary 1). Pathway Analysis of upregulated genes showed AGE-RAGE and p5**3**  Supplementary Information 3
Genes (11): BBS12 CDC123 CLTC CTSA METTL17 NEDD1 PPIA RNF34 SLC20A1 SYF2 ZNF436

Column: 41598_2023_30892_MOESM3_ESM.xlsx-GSE48350-Unnamed_1047
Caption: infection (Fig. 1a and Supplementary 1). Pathway Analysis of upregulated genes showed AGE-RAGE and p5**3**  Supplementary Information 3
Genes (11): APOLD1 CLTA CMSS1 ELAC2 FAM20B GLS2 IL6ST INIP SNAP47 SURF2 TBC1D19

Column: 41598_2023_30892_MOESM3_ESM.xlsx-GSE48350-Unnamed_1048
Caption: infection (Fig. 1a and Supplementary 1). Pathway Analysis of upregulated genes showed AGE-RAGE and p5**3**  Supplementary Information 3
Genes (12): B3GNT3 CYB561D1 DIABLO DPY19L4 ERAL1 PRXL2B RBM15B RNF40 ROCK1 TENT2 WBP2 ZNF431

Column: 41598_2023_30892_MOESM3_ESM.xlsx-GSE48350-Unnamed_1049
Caption: infection (Fig. 1a and Supplementary 1). Pathway Analysis of upregulated genes showed AGE-RAGE and p5**3**  Supplementary Information 3
Genes (10): AP3M2 CLINT1 CUX1 ESYT2 RCHY1 SNW1 WAC ZFP91 ZNF341 ZNF430

Column: 41598_2023_30892_MOESM3_ESM.xlsx-GSE48350-Unnamed_1050
Caption: infection (Fig. 1a and Supplementary 1). Pathway Analysis of upregulated genes showed AGE-RAGE and p5**3**  Supplementary Information 3
Genes (12): B3GNT2 CDC42 DLX1 ENOX2 REXO4 RNF41 TARDBP TBL1X TMEM186 TMEM242 WNK1 YTHDF2

Column: 41598_2023_30892_MOESM3_ESM.xlsx-GSE48350-Unnamed_1051
Caption: infection (Fig. 1a and Supplementary 1). Pathway Analysis of upregulated genes showed AGE-RAGE and p5**3**  Supplementary Information 3
Genes (12): ARMCX3 CCDC85B CYB561D2 DCAF15 DCPS GSR INTS7 MAD2L1 MAPRE1 TBC1D13 TRAF7 TXNDC9

Column: 41598_2023_30892_MOESM3_ESM.xlsx-GSE48350-Unnamed_1052
Caption: infection (Fig. 1a and Supplementary 1). Pathway Analysis of upregulated genes showed AGE-RAGE and p5**3**  Supplementary Information 3
Genes (10): DCP2 DHX29 JADE1 NHP2 RANBP2 SHC3 SLC8B1 SNRPA1 TRIM4 YARS1

Column: 41598_2023_30892_MOESM3_ESM.xlsx-GSE48350-Unnamed_1053
Caption: infection (Fig. 1a and Supplementary 1). Pathway Analysis of upregulated genes showed AGE-RAGE and p5**3**  Supplementary Information 3
Genes (12): AKAP5 AP3S1 CCND3 DLX4 EIF4E ERH RANBP1 RBBP4 RCOR3 SCAF4 UBE2I ZNF512

Column: 41598_2023_30892_MOESM3_ESM.xlsx-GSE48350-Unnamed_1054
Caption: infection (Fig. 1a and Supplementary 1). Pathway Analysis of upregulated genes showed AGE-RAGE and p5**3**  Supplementary Information 3
Genes (12): ANKMY2 AP3D1 CCND2 CREM EIF4E2 FNIP1 GGH GLYR1 HNRNPA0 INTS8 NDC1 ZNF33A

Column: 41598_2023_30892_MOESM3_ESM.xlsx-GSE48350-Unnamed_1055
Caption: infection (Fig. 1a and Supplementary 1). Pathway Analysis of upregulated genes showed AGE-RAGE and p5**3**  Supplementary Information 3
Genes (10): CCDC121 CUX1 CYP20A1 DCAF11 ENY2 FAM174A GADD45GIP1 RSL1D1 UBE2W ZC3H10

Column: 41598_2023_30892_MOESM3_ESM.xlsx-GSE48350-Unnamed_1056
Caption: infection (Fig. 1a and Supplementary 1). Pathway Analysis of upregulated genes showed AGE-RAGE and p5**3**  Supplementary Information 3
Genes (12): ABHD2 CCDC124 G3BP1 GTF2A2 HNRNPA3 HSBP1 NUCB1 RAB3GAP2 SNIP1 TBL1X UBE2S WASF2

Column: 41598_2023_30892_MOESM3_ESM.xlsx-GSE48350-Unnamed_1057
Caption: infection (Fig. 1a and Supplementary 1). Pathway Analysis of upregulated genes showed AGE-RAGE and p5**3**  Supplementary Information 3
Genes (12): ANKRD11 CEP41 FEM1A G3BP2 GNB2 MAP4K3 MIA3 PPFIA3 RPE SPAG7 SSR2 TRIP13

Column: 41598_2023_30892_MOESM3_ESM.xlsx-GSE48350-Unnamed_1058
Caption: infection (Fig. 1a and Supplementary 1). Pathway Analysis of upregulated genes showed AGE-RAGE and p5**3**  Supplementary Information 3
Genes (11): CCDC157 CDC5L DPCD KLC1 MTSS2 NUCB2 PGK1 RNF26 TOMM5 UBE2N WASL

Column: 41598_2023_30892_MOESM3_ESM.xlsx-GSE48350-Unnamed_1059
Caption: infection (Fig. 1a and Supplementary 1). Pathway Analysis of upregulated genes showed AGE-RAGE and p5**3**  Supplementary Information 3
Genes (11): ADRM1 AK8 CDK5R1 DEGS1 EIF4EBP2 MCM3AP N4BP2L2 RANBP9 SSU72 TMEM175 ZNF331

Column: 41598_2023_30892_MOESM3_ESM.xlsx-GSE48350-Unnamed_1060
Caption: infection (Fig. 1a and Supplementary 1). Pathway Analysis of upregulated genes showed AGE-RAGE and p5**3**  Supplementary Information 3
Genes (11): ANKRD13C CLYBL EIF3M GOLT1B LSG1 R3HCC1 RBBP4 RUNDC3A SEMA4F SMYD4 TCF3

Column: 41598_2023_30892_MOESM3_ESM.xlsx-GSE48350-Unnamed_1061
Caption: infection (Fig. 1a and Supplementary 1). Pathway Analysis of upregulated genes showed AGE-RAGE and p5**3**  Supplementary Information 3
Genes (12): EIF3E FAM216A KIF15 MICOS10-NBL1 ODF2 PNRC1 POGK PPAN-P2RY11 PUF60 SUPT7L TRIP10 UBE2K

Column: 41598_2023_30892_MOESM3_ESM.xlsx-GSE48350-Unnamed_1062
Caption: infection (Fig. 1a and Supplementary 1). Pathway Analysis of upregulated genes showed AGE-RAGE and p5**3**  Supplementary Information 3
Genes (12): BABAM1 BTN2A2 DMXL1 EIF3D GALK2 HNRNPUL1 JDP2 PAPOLA PNRC2 SNRPB2 TOMM20 TRIP13

Column: 41598_2023_30892_MOESM3_ESM.xlsx-GSE48350-Unnamed_1063
Caption: infection (Fig. 1a and Supplementary 1). Pathway Analysis of upregulated genes showed AGE-RAGE and p5**3**  Supplementary Information 3
Genes (10): ACTB ARV1 BET1 CCDC90B CIB2 CNTROB RERE TOMM22 WASF1 ZNF326

Column: 41598_2023_30892_MOESM3_ESM.xlsx-GSE48350-Unnamed_1064
Caption: infection (Fig. 1a and Supplementary 1). Pathway Analysis of upregulated genes showed AGE-RAGE and p5**3**  Supplementary Information 3
Genes (12): ACO2 BTBD9 DCAF13 EFTUD2 GLTP HP1BP3 NUCKS1 ODAD3 REV3L SF3B4 SLC39A8 SNRPD2

Column: 41598_2023_30892_MOESM3_ESM.xlsx-GSE48350-Unnamed_1065
Caption: infection (Fig. 1a and Supplementary 1). Pathway Analysis of upregulated genes showed AGE-RAGE and p5**3**  Supplementary Information 3
Genes (12): ADRM1 ARL6IP1 CLCC1 HERC1 KLHL18 LSM3 NUMA1 PINX1 SF3B5 TMEM141 TMEM147 ZNRD2

Column: 41598_2023_30892_MOESM3_ESM.xlsx-GSE48350-Unnamed_1066
Caption: infection (Fig. 1a and Supplementary 1). Pathway Analysis of upregulated genes showed AGE-RAGE and p5**3**  Supplementary Information 3
Genes (11): ACSM3 CHCHD6 CNOT7 CUL4A MANEA QSOX2 SNAP23 SNRPD1 TMEM222 YTHDC1 ZNF594

Column: 41598_2023_30892_MOESM3_ESM.xlsx-GSE48350-Unnamed_1067
Caption: infection (Fig. 1a and Supplementary 1). Pathway Analysis of upregulated genes showed AGE-RAGE and p5**3**  Supplementary Information 3
Genes (12): ASAH1 DCAKD EPC1 GDE1 GRIPAP1 KLHL12 PFKM PSPH RHEB TMEM147 TXNL4A YAF2

Column: 41598_2023_30892_MOESM3_ESM.xlsx-GSE48350-Unnamed_1068
Caption: infection (Fig. 1a and Supplementary 1). Pathway Analysis of upregulated genes showed AGE-RAGE and p5**3**  Supplementary Information 3
Genes (11): GOLGA3 HMGN2 RER1 RPF2 SAP130 SERINC1 SF3B2 SMIM12 SNRPD3 TOMM34 VMA22

Column: 41598_2023_30892_MOESM3_ESM.xlsx-GSE48350-Unnamed_1069
Caption: infection (Fig. 1a and Supplementary 1). Pathway Analysis of upregulated genes showed AGE-RAGE and p5**3**  Supplementary Information 3
Genes (11): ALS2 ANKRD13A EIF5B HABP4 IARS1 NCOA3 PDIA3 SUPT6H TBC1D22A TSC2 ZNF593

Column: 41598_2023_30892_MOESM3_ESM.xlsx-GSE48350-Unnamed_1070
Caption: infection (Fig. 1a and Supplementary 1). Pathway Analysis of upregulated genes showed AGE-RAGE and p5**3**  Supplementary Information 3
Genes (12): ACTR2 APLP2 CHAC1 MRPS2 NF2 RAP1GDS1 SMARCC1 TIMM13 TOR1AIP1 TRMT44 TRNT1 VRK1

Column: 41598_2023_30892_MOESM3_ESM.xlsx-GSE48350-Unnamed_1071
Caption: infection (Fig. 1a and Supplementary 1). Pathway Analysis of upregulated genes showed AGE-RAGE and p5**3**  Supplementary Information 3
Genes (12): ALG8 ATRX B2M COMMD1 IVNS1ABP JMJD4 KCTD2 KCTD5 RNF7 SERINC3 TMEM160 VRK3

Column: 41598_2023_30892_MOESM3_ESM.xlsx-GSE48350-Unnamed_1072
Caption: infection (Fig. 1a and Supplementary 1). Pathway Analysis of upregulated genes showed AGE-RAGE and p5**3**  Supplementary Information 3
Genes (11): ATP6V1G1 DNAJC30 FDPS GLUL KIF22 NFKBIL1 PPOX RNF187 TBL1XR1 THNSL1 TIMM10

Column: 41598_2023_30892_MOESM3_ESM.xlsx-GSE48350-Unnamed_1073
Caption: infection (Fig. 1a and Supplementary 1). Pathway Analysis of upregulated genes showed AGE-RAGE and p5**3**  Supplementary Information 3
Genes (11): AGFG2 BRD10 CALCOCO1 CIRBP GNG3 ILF3 MRPS18A MRPS7 SYF2 TM9SF4 VTA1

Column: 41598_2023_30892_MOESM3_ESM.xlsx-GSE48350-Unnamed_1074
Caption: infection (Fig. 1a and Supplementary 1). Pathway Analysis of upregulated genes showed AGE-RAGE and p5**3**  Supplementary Information 3
Genes (10): ARL6IP6 CALCOCO2 ELMO2 HMGA1 MRPS18C MRPS5 PRPS1 RPL7L1 TMEM203 ZNF107

Column: 41598_2023_30892_MOESM3_ESM.xlsx-GSE48350-Unnamed_1075
Caption: infection (Fig. 1a and Supplementary 1). Pathway Analysis of upregulated genes showed AGE-RAGE and p5**3**  Supplementary Information 3
Genes (12): ALG3 ANKHD1 ATP6V1A BTF3L4 IMMP1L JMJD6 PBXIP1 PPP6C RAB35 RPL18 SLC11A2 TRA2B

Column: 41598_2023_30892_MOESM3_ESM.xlsx-GSE48350-Unnamed_1076
Caption: infection (Fig. 1a and Supplementary 1). Pathway Analysis of upregulated genes showed AGE-RAGE and p5**3**  Supplementary Information 3
Genes (11): CSNK1D FOXRED1 GPR155 ISG20 JMJD6 METTL14 MKNK2 MRPS9 PDE12 PGP ZFP36L2

Column: 41598_2023_30892_MOESM3_ESM.xlsx-GSE48350-Unnamed_1077
Caption: infection (Fig. 1a and Supplementary 1). Pathway Analysis of upregulated genes showed AGE-RAGE and p5**3**  Supplementary Information 3
Genes (12): ALG1 ATP6V1H AURKAIP1 CSDE1 METTL13 PAN2 RRAGC SF3A3 SNRNP25 TRA2A TSPAN31 ZFP36L1

Column: 41598_2023_30892_MOESM3_ESM.xlsx-GSE48350-Unnamed_1078
Caption: infection (Fig. 1a and Supplementary 1). Pathway Analysis of upregulated genes showed AGE-RAGE and p5**3**  Supplementary Information 3
Genes (11): ARHGAP21 ATP6V1D CRELD2 CRYZL1 FOXRED2 KCTD10 OPA3 SNRPC TIMM10B TMEM161B WWOX

Column: 41598_2023_30892_MOESM3_ESM.xlsx-GSE48350-Unnamed_1079
Caption: infection (Fig. 1a and Supplementary 1). Pathway Analysis of upregulated genes showed AGE-RAGE and p5**3**  Supplementary Information 3
Genes (12): BRSK2 CCDC85C CDC37 CLK1 PIMREG SF3A1 STK40 TMEM127 TMEM208 TRMT2A ZC3H15 ZNF527

Column: 41598_2023_30892_MOESM3_ESM.xlsx-GSE48350-Unnamed_1080
Caption: infection (Fig. 1a and Supplementary 1). Pathway Analysis of upregulated genes showed AGE-RAGE and p5**3**  Supplementary Information 3
Genes (10): CASKIN2 CCDC25 FAM76B FYN GCLC IGHMBP2 RPP14 SMAD2 SMIM7 TTLL11

Column: 41598_2023_30892_MOESM3_ESM.xlsx-GSE48350-Unnamed_1081
Caption: infection (Fig. 1a and Supplementary 1). Pathway Analysis of upregulated genes showed AGE-RAGE and p5**3**  Supplementary Information 3
Genes (12): ARFGEF2 CUTA DGUOK DVL3 EIF4E GGNBP2 HSPA9 OTX1 PHF14 RIOK3 TAPT1 XIAP

Column: 41598_2023_30892_MOESM3_ESM.xlsx-GSE48350-Unnamed_1082
Caption: infection (Fig. 1a and Supplementary 1). Pathway Analysis of upregulated genes showed AGE-RAGE and p5**3**  Supplementary Information 3
Genes (12): ACBD5 CDKN2AIP DPH2 EIF2B3 HNRNPA0 HNRNPU KCNAB2 MARK4 NDE1 STX10 TAB3 UQCC5

Column: 41598_2023_30892_MOESM3_ESM.xlsx-GSE48350-Unnamed_1083
Caption: infection (Fig. 1a and Supplementary 1). Pathway Analysis of upregulated genes showed AGE-RAGE and p5**3**  Supplementary Information 3
Genes (12): CYCS DPH3 EXOSC7 GPATCH3 GSPT1 GTF2H1 HNRNPA3 M6PR MYH10 NLK RANGAP1 SMAD3

Column: 41598_2023_30892_MOESM3_ESM.xlsx-GSE48350-Unnamed_1084
Caption: infection (Fig. 1a and Supplementary 1). Pathway Analysis of upregulated genes showed AGE-RAGE and p5**3**  Supplementary Information 3
Genes (12): ALYREF ENKD1 EXOSC6 FIS1 LSM14A PATL1 PCDH9 PHB2 PPCS SMIM7 TRAPPC9 WWP2

Column: 41598_2023_30892_MOESM3_ESM.xlsx-GSE48350-Unnamed_1085
Caption: infection (Fig. 1a and Supplementary 1). Pathway Analysis of upregulated genes showed AGE-RAGE and p5**3**  Supplementary Information 3
Genes (12): CSPP1 DNAJC11 EXOSC5 EXT1 FEM1A NUAK2 P4HA1 PTP4A1 SLC33A1 SMURF1 TTC9C YWHAE

Column: 41598_2023_30892_MOESM3_ESM.xlsx-GSE48350-Unnamed_1086
Caption: infection (Fig. 1a and Supplementary 1). Pathway Analysis of upregulated genes showed AGE-RAGE and p5**3**  Supplementary Information 3
Genes (12): AIMP1 ALYREF CDK5RAP1 DPH2 GSK3B GTF2H3 KNOP1 MID1IP1 MNT REEP6 SMDT1 TBCB

Column: 41598_2023_30892_MOESM3_ESM.xlsx-GSE48350-Unnamed_1087
Caption: infection (Fig. 1a and Supplementary 1). Pathway Analysis of upregulated genes showed AGE-RAGE and p5**3**  Supplementary Information 3
Genes (12): AIMP2 CEP95 DALRD3 DNAJC16 DPH3 EIF3M EXOSC4 MZT1 RBM25 RSL24D1 TBCC TYW2

Column: 41598_2023_30892_MOESM3_ESM.xlsx-GSE48350-Unnamed_1088
Caption: infection (Fig. 1a and Supplementary 1). Pathway Analysis of upregulated genes showed AGE-RAGE and p5**3**  Supplementary Information 3
Genes (11): AZIN1 DNAJC14 GSK3A GTPBP2 H3C7 PGRMC2 PLEKHF2 SARS2 TM9SF2 TRMT13 TSPAN13

Column: 41598_2023_30892_MOESM3_ESM.xlsx-GSE48350-Unnamed_1089
Caption: infection (Fig. 1a and Supplementary 1). Pathway Analysis of upregulated genes showed AGE-RAGE and p5**3**  Supplementary Information 3
Genes (11): EIF3F GTPBP1 INVS MAP4 NMRAL1 PRR7 RANBP10 SAMM50 SMAD5 TM9SF1 WDR4

Column: 41598_2023_30892_MOESM3_ESM.xlsx-GSE48350-Unnamed_1090
Caption: infection (Fig. 1a and Supplementary 1). Pathway Analysis of upregulated genes showed AGE-RAGE and p5**3**  Supplementary Information 3
Genes (12): AGBL3 ATG12 AZIN1 CSRNP2 DDX49 EIF3D EXOSC9 FEN1 GTF2A1 NR4A2 SCAI WDR6

Column: 41598_2023_30892_MOESM3_ESM.xlsx-GSE48350-Unnamed_1091
Caption: infection (Fig. 1a and Supplementary 1). Pathway Analysis of upregulated genes showed AGE-RAGE and p5**3**  Supplementary Information 3
Genes (12): CCDC51 DDX3X FZR1 GTPBP3 NAT10 NMRAL1 NUDT2 SCAND1 SLC33A1 TMEM116 TRMT6 TSLIG1

Column: 41598_2023_30892_MOESM3_ESM.xlsx-GSE48350-Unnamed_1092
Caption: infection (Fig. 1a and Supplementary 1). Pathway Analysis of upregulated genes showed AGE-RAGE and p5**3**  Supplementary Information 3
Genes (11): ACTB AGBL2 B4GALT2 CCT6A DLG1 EXOSC3 HCCS MAST2 OTUD7B RFC5 ZNF397

Column: 41598_2023_30892_MOESM3_ESM.xlsx-GSE48350-Unnamed_1093
Caption: infection (Fig. 1a and Supplementary 1). Pathway Analysis of upregulated genes showed AGE-RAGE and p5**3**  Supplementary Information 3
Genes (12): ANAPC13 CDC23 CREBRF EXOSC2 LAMTOR2 MAVS MYL6B NANP PSIP1 RBBP6 RFC3 USP31

Column: 41598_2023_30892_MOESM3_ESM.xlsx-GSE48350-Unnamed_1094
Caption: infection (Fig. 1a and Supplementary 1). Pathway Analysis of upregulated genes showed AGE-RAGE and p5**3**  Supplementary Information 3
Genes (12): ACBD3 ADSL ANAPC15 CDS2 LAMTOR5 NUDCD3 NVL PAK2 PRPF19 SNRPB2 SNRPD2 TRIAP1

Column: 41598_2023_30892_MOESM3_ESM.xlsx-GSE48350-Unnamed_1095
Caption: infection (Fig. 1a and Supplementary 1). Pathway Analysis of upregulated genes showed AGE-RAGE and p5**3**  Supplementary Information 3
Genes (11): AKAP10 CHD2 DCAF11 ELAVL3 EXOSC1 GYS1 INVS NFKBIE PKM RNPC3 SNRPD3

Column: 41598_2023_30892_MOESM3_ESM.xlsx-GSE48350-Unnamed_1096
Caption: infection (Fig. 1a and Supplementary 1). Pathway Analysis of upregulated genes showed AGE-RAGE and p5**3**  Supplementary Information 3
Genes (12): AFF4 ANAPC10 ATP6V1E1 CHAMP1 DCAF13 DOCK6 DTWD1 FASTKD3 TFDP2 TUSC2 YAE1 YIPF2

Column: 41598_2023_30892_MOESM3_ESM.xlsx-GSE48350-Unnamed_1097
Caption: infection (Fig. 1a and Supplementary 1). Pathway Analysis of upregulated genes showed AGE-RAGE and p5**3**  Supplementary Information 3
Genes (11): BZW1 FAF1 GUSB LDHA NANS NKIRAS1 PDE3B PPP1R9B SPAG9 TBC1D22B YIPF3

Column: 41598_2023_30892_MOESM3_ESM.xlsx-GSE48350-Unnamed_1098
Caption: infection (Fig. 1a and Supplementary 1). Pathway Analysis of upregulated genes showed AGE-RAGE and p5**3**  Supplementary Information 3
Genes (12): ABHD13 ACTN1 ERCC6L2 GDI2 HSPB1 KLF10 NKIRAS2 NRBF2 POLR1B RNF26 SPTAN1 YWHAG

Column: 41598_2023_30892_MOESM3_ESM.xlsx-GSE48350-Unnamed_1099
Caption: infection (Fig. 1a and Supplementary 1). Pathway Analysis of upregulated genes showed AGE-RAGE and p5**3**  Supplementary Information 3
Genes (12): ABCC4 CAP1 CIRBP HMOX2 NME1 PNRC1 POLR1E RPA2 TSLIG1 YWHAH ZC3H7B ZUP1

Column: 41598_2023_30892_MOESM3_ESM.xlsx-GSE48350-Unnamed_1100
Caption: infection (Fig. 1a and Supplementary 1). Pathway Analysis of upregulated genes showed AGE-RAGE and p5**3**  Supplementary Information 3
Genes (12): ALG3 CUL4A EPM2AIP1 GUSB MAEA NAA50 PBRM1 PRPF18 RAB1A RBM17 TSFM UBE2G1

Column: 41598_2023_30892_MOESM3_ESM.xlsx-GSE48350-Unnamed_1101
Caption: infection (Fig. 1a and Supplementary 1). Pathway Analysis of upregulated genes showed AGE-RAGE and p5**3**  Supplementary Information 3
Genes (12): AP2B1 APMAP DUS2 EIPR1 GYS1 MFSD12 MMACHC NME7 POLG RBM14 SENP2 ZNF384

Column: 41598_2023_30892_MOESM3_ESM.xlsx-GSE48350-Unnamed_1102
Caption: infection (Fig. 1a and Supplementary 1). Pathway Analysis of upregulated genes showed AGE-RAGE and p5**3**  Supplementary Information 3
Genes (12): ARHGEF12 CANX DDX19A FAM76B FIP1L1 ICMT KLF10 NPM3 STRAP TRMT61B ZMYM2 ZNF569

Column: 41598_2023_30892_MOESM3_ESM.xlsx-GSE48350-Unnamed_1103
Caption: infection (Fig. 1a and Supplementary 1). Pathway Analysis of upregulated genes showed AGE-RAGE and p5**3**  Supplementary Information 3
Genes (11): BET1 CKAP2 HAUS8 HINT2 LUC7L3 MEN1 NFATC3 NLE1 RBM15 UFC1 ZNF324B

Column: 41598_2023_30892_MOESM3_ESM.xlsx-GSE48350-Unnamed_1104
Caption: infection (Fig. 1a and Supplementary 1). Pathway Analysis of upregulated genes showed AGE-RAGE and p5**3**  Supplementary Information 3
Genes (12): ANKRD49 ARAP1 DPY19L4 DYNLT1 GDE1 LUC7L2 NUMBL PABPC1 PCF11 POLR2D RMDN3 UQCR11

Column: 41598_2023_30892_MOESM3_ESM.xlsx-GSE48350-Unnamed_1105
Caption: infection (Fig. 1a and Supplementary 1). Pathway Analysis of upregulated genes showed AGE-RAGE and p5**3**  Supplementary Information 3
Genes (12): ARID1B BUD31 DEPDC5 GGNBP2 INIP IRF2BP2 POLR2I PWP1 SHOC2 SINHCAF TARDBP ZMYM5

Column: 41598_2023_30892_MOESM3_ESM.xlsx-GSE48350-Unnamed_1106
Caption: infection (Fig. 1a and Supplementary 1). Pathway Analysis of upregulated genes showed AGE-RAGE and p5**3**  Supplementary Information 3
Genes (10): ADSS2 DDX55 EEF1E1 EPB41 HNRNPM MPI PIP4P1 RANBP1 TGFBR1 TIPE1

Column: 41598_2023_30892_MOESM3_ESM.xlsx-GSE48350-Unnamed_1107
Caption: infection (Fig. 1a and Supplementary 1). Pathway Analysis of upregulated genes showed AGE-RAGE and p5**3**  Supplementary Information 3
Genes (12): BCCIP CAB39 GNPTG ITGB1BP1 KRR1 MBTD1 NHP2 RBM18 RSL1D1 RSPRY1 TRMT44 USP14

Column: 41598_2023_30892_MOESM3_ESM.xlsx-GSE48350-Unnamed_1108
Caption: infection (Fig. 1a and Supplementary 1). Pathway Analysis of upregulated genes showed AGE-RAGE and p5**3**  Supplementary Information 3
Genes (12): B2M B9D1 CHMP6 ERH FBXL17 GNAI3 HNRNPK JADE1 PRMT5 RTBDN TBC1D9 TOB2

Column: 41598_2023_30892_MOESM3_ESM.xlsx-GSE48350-Unnamed_1109
Caption: infection (Fig. 1a and Supplementary 1). Pathway Analysis of upregulated genes showed AGE-RAGE and p5**3**  Supplementary Information 3
Genes (12): ARL6IP6 BTN3A1 CCND3 DDX51 ELOB FBXL13 HNRNPD NT5DC3 OSGIN2 SINHCAF TRIP13 ZNF551

Column: 41598_2023_30892_MOESM3_ESM.xlsx-GSE48350-Unnamed_1110
Caption: infection (Fig. 1a and Supplementary 1). Pathway Analysis of upregulated genes showed AGE-RAGE and p5**3**  Supplementary Information 3
Genes (11): ABT1 B4GALT5 HNRNPC KIF5B MASTL MGAT2 POLR3C PRMT1 PTCD3 SMARCA2 TOMM5

Column: 41598_2023_30892_MOESM3_ESM.xlsx-GSE48350-Unnamed_1111
Caption: infection (Fig. 1a and Supplementary 1). Pathway Analysis of upregulated genes showed AGE-RAGE and p5**3**  Supplementary Information 3
Genes (12): CEP89 ENY2 EXT1 GPCPD1 MYO9B NFKBIL1 RAD51B SBF2 SPEN TOMM6 USP12 VAPB

Column: 41598_2023_30892_MOESM3_ESM.xlsx-GSE48350-Unnamed_1112
Caption: infection (Fig. 1a and Supplementary 1). Pathway Analysis of upregulated genes showed AGE-RAGE and p5**3**  Supplementary Information 3
Genes (12): AIMP2 ANKRD16 ARID4B ARPC1B BBS12 CCDC157 CEP162 CMC2 OPRL1 OTULIN PTCD2 UTP18

Column: 41598_2023_30892_MOESM3_ESM.xlsx-GSE48350-Unnamed_1113
Caption: infection (Fig. 1a and Supplementary 1). Pathway Analysis of upregulated genes showed AGE-RAGE and p5**3**  Supplementary Information 3
Genes (12): ALDH6A1 ANKRD11 HNRNPA2B1 JMJD6 PHF1 RPUSD2 SSU72 TLL2 TOMM20 WIZ WTAP YWHAZ

Column: 41598_2023_30892_MOESM3_ESM.xlsx-GSE48350-Unnamed_1114
Caption: infection (Fig. 1a and Supplementary 1). Pathway Analysis of upregulated genes showed AGE-RAGE and p5**3**  Supplementary Information 3
Genes (12): AGGF1 CALU CCDC66 CUL2 IWS1 LMTK2 PJA2 RPUSD3 SGTB TOMM22 WASHC4 XRN1

Column: 41598_2023_30892_MOESM3_ESM.xlsx-GSE48350-Unnamed_1115
Caption: infection (Fig. 1a and Supplementary 1). Pathway Analysis of upregulated genes showed AGE-RAGE and p5**3**  Supplementary Information 3
Genes (12): AK3 CEP57L1 CHCHD5 CREB3 MAPRE1 NIFK PHF7 POLR3K RANBP10 RMND5B RPGRIP1L RTN4IP1

Column: 41598_2023_30892_MOESM3_ESM.xlsx-GSE48350-Unnamed_1116
Caption: infection (Fig. 1a and Supplementary 1). Pathway Analysis of upregulated genes showed AGE-RAGE and p5**3**  Supplementary Information 3
Genes (12): B3GAT3 CHCHD2 CLASP2 GRWD1 NARF NOL12 PPIL6 RHOQ SFPQ TARS1 WBP11 ZNF367

Column: 41598_2023_30892_MOESM3_ESM.xlsx-GSE48350-Unnamed_1117
Caption: infection (Fig. 1a and Supplementary 1). Pathway Analysis of upregulated genes showed AGE-RAGE and p5**3**  Supplementary Information 3
Genes (12): CISD1 CREB1 DCP2 ELMOD2 GPATCH2L GUF1 ICE2 REPS1 SUPT7L SYNM TSC2 USP28

Column: 41598_2023_30892_MOESM3_ESM.xlsx-GSE48350-Unnamed_1118
Caption: infection (Fig. 1a and Supplementary 1). Pathway Analysis of upregulated genes showed AGE-RAGE and p5**3**  Supplementary Information 3
Genes (10): CISD2 CROT FMNL3 KCTD2 LCMT1 NDUFS7 RPP25L TTLL11 USP24 ZFAND6

Column: 41598_2023_30892_MOESM3_ESM.xlsx-GSE48350-Unnamed_1119
Caption: infection (Fig. 1a and Supplementary 1). Pathway Analysis of upregulated genes showed AGE-RAGE and p5**3**  Supplementary Information 3
Genes (12): AKAP13 AURKAIP1 CMTM3 FLAD1 HNRNPUL1 KCTD5 MIMS1 PIK3IP1 PRPF31 RPP30 VGF VPS26C

Column: 41598_2023_30892_MOESM3_ESM.xlsx-GSE48350-Unnamed_1120
Caption: infection (Fig. 1a and Supplementary 1). Pathway Analysis of upregulated genes showed AGE-RAGE and p5**3**  Supplementary Information 3
Genes (12): AKAP11 B9D1 DPM1 GORASP2 HMBOX1 NCOR1 SEPHS2 SGTB TMX2 TWF1 XPNPEP3 ZFAND5

Column: 41598_2023_30892_MOESM3_ESM.xlsx-GSE48350-Unnamed_1121
Caption: infection (Fig. 1a and Supplementary 1). Pathway Analysis of upregulated genes showed AGE-RAGE and p5**3**  Supplementary Information 3
Genes (12): ABCE1 BAD BAG5 CDC123 CDK5R2 DPM2 EPG5 PEBP1 PEX3 SCN8A SIL1 TRMT2A

Column: 41598_2023_30892_MOESM3_ESM.xlsx-GSE48350-Unnamed_1122
Caption: infection (Fig. 1a and Supplementary 1). Pathway Analysis of upregulated genes showed AGE-RAGE and p5**3**  Supplementary Information 3
Genes (11): DGUOK ESCO1 GOLT1B NACC1 NANS NDUFS3 RNMT SPRY4 TIPRL UBE2V2 UBE3A

Column: 41598_2023_30892_MOESM3_ESM.xlsx-GSE48350-Unnamed_1123
Caption: infection (Fig. 1a and Supplementary 1). Pathway Analysis of upregulated genes showed AGE-RAGE and p5**3**  Supplementary Information 3
Genes (9): ATOSB BAG1 CAAP1 DTNBP1 GALNT18 INPP5A IRF7 METTL1 SREBF2

Column: 41598_2023_30892_MOESM3_ESM.xlsx-GSE48350-Unnamed_1124
Caption: infection (Fig. 1a and Supplementary 1). Pathway Analysis of upregulated genes showed AGE-RAGE and p5**3**  Supplementary Information 3
Genes (11): ATOSA DPH3 GAN LCA5 LRIF1 METTL3 NAA35 NUCKS1 ODAD3 ZFAND1 ZNF546

Column: 41598_2023_30892_MOESM3_ESM.xlsx-GSE48350-Unnamed_1125
Caption: infection (Fig. 1a and Supplementary 1). Pathway Analysis of upregulated genes showed AGE-RAGE and p5**3**  Supplementary Information 3
Genes (11): APOLD1 ARID4B CANX MAP4 MPDU1 NAP1L1 NDUFS1 STAM2 SUCLG1 TMED10 UBE3B

Column: 41598_2023_30892_MOESM3_ESM.xlsx-GSE48350-Unnamed_1126
Caption: infection (Fig. 1a and Supplementary 1). Pathway Analysis of upregulated genes showed AGE-RAGE and p5**3**  Supplementary Information 3
Genes (11): CHCHD2 DNA2 EEF1E1 ISCU NAA38 NDRG3 NEURL4 TOR1A TRAP1 UBE2Z ZNF346

Column: 41598_2023_30892_MOESM3_ESM.xlsx-GSE48350-Unnamed_1127
Caption: infection (Fig. 1a and Supplementary 1). Pathway Analysis of upregulated genes showed AGE-RAGE and p5**3**  Supplementary Information 3
Genes (9): ATP6V1A CHCHD3 COX6A1 DCTN6 DCUN1D4 LDLR NAPA NUS1 PSMD11

Column: 41598_2023_30892_MOESM3_ESM.xlsx-GSE48350-Unnamed_1128
Caption: infection (Fig. 1a and Supplementary 1). Pathway Analysis of upregulated genes showed AGE-RAGE and p5**3**  Supplementary Information 3
Genes (9): C2CD4B DDX28 DNAJC24 PDZD11 RAMAC RBM8A SIAH2 YARS2 ZNF341

Column: 41598_2023_30892_MOESM3_ESM.xlsx-GSE48350-Unnamed_1129
Caption: infection (Fig. 1a and Supplementary 1). Pathway Analysis of upregulated genes showed AGE-RAGE and p5**3**  Supplementary Information 3
Genes (9): ACTG1 CHCHD6 COX7A2 ELOC LSM5 MVK YTHDC1 YTHDF2 ZNHIT1

Column: 41598_2023_30892_MOESM3_ESM.xlsx-GSE48350-Unnamed_1130
Caption: infection (Fig. 1a and Supplementary 1). Pathway Analysis of upregulated genes showed AGE-RAGE and p5**3**  Supplementary Information 3
Genes (10): CCT6A DCTN2 KLHL11 LSM3 MGAT2 NARS1 POGZ STK4 YTHDF3 ZNHIT3

Column: 41598_2023_30892_MOESM3_ESM.xlsx-GSE48350-Unnamed_1131
Caption: infection (Fig. 1a and Supplementary 1). Pathway Analysis of upregulated genes showed AGE-RAGE and p5**3**  Supplementary Information 3
Genes (9): CDK9 CHCHD7 CSNK1A1 GOSR2 MINDY3 PDS5B RPL36A-HNRNPH2 TRPM7 TYW2

Column: 41598_2023_30892_MOESM3_ESM.xlsx-GSE48350-Unnamed_1132
Caption: infection (Fig. 1a and Supplementary 1). Pathway Analysis of upregulated genes showed AGE-RAGE and p5**3**  Supplementary Information 3
Genes (10): ATM COX6B1 DPP8 GLYCTK MOB1A PSPH RALGDS RBM4B RPF2 TTC1

Column: 41598_2023_30892_MOESM3_ESM.xlsx-GSE48350-Unnamed_1133
Caption: infection (Fig. 1a and Supplementary 1). Pathway Analysis of upregulated genes showed AGE-RAGE and p5**3**  Supplementary Information 3
Genes (10): ATP6V0A1 BAP1 CCNYL1 CDK7 CLCN3 GSS SUPT6H TBCCD1 TMEM127 TMEM256

Column: 41598_2023_30892_MOESM3_ESM.xlsx-GSE48350-Unnamed_1134
Caption: infection (Fig. 1a and Supplementary 1). Pathway Analysis of upregulated genes showed AGE-RAGE and p5**3**  Supplementary Information 3
Genes (10): CDK5 CYP20A1 DPP9 FASTKD3 KCTD2 PARL RTN4IP1 TMEM259 TOR1AIP1 ZRANB3

Column: 41598_2023_30892_MOESM3_ESM.xlsx-GSE48350-Unnamed_1135
Caption: infection (Fig. 1a and Supplementary 1). Pathway Analysis of upregulated genes showed AGE-RAGE and p5**3**  Supplementary Information 3
Genes (9): ATAD2B DEAF1 FAF1 OTUD5 PDIA6 PPIH RNF181 TMEM128 TMEM39A

Column: 41598_2023_30892_MOESM3_ESM.xlsx-GSE48350-Unnamed_1136
Caption: infection (Fig. 1a and Supplementary 1). Pathway Analysis of upregulated genes showed AGE-RAGE and p5**3**  Supplementary Information 3
Genes (10): CAMTA2 CFAP20 DMAP1 EPM2AIP1 KCTD7 PPIG RNF185 RNPS1 SRP19 ZNF335

Column: 41598_2023_30892_MOESM3_ESM.xlsx-GSE48350-Unnamed_1137
Caption: infection (Fig. 1a and Supplementary 1). Pathway Analysis of upregulated genes showed AGE-RAGE and p5**3**  Supplementary Information 3
Genes (9): ANKRD13C ATP6V1D CD320 DNAJC30 MDH1B NARF NDUFV3 PPIA RNF10

Column: 41598_2023_30892_MOESM3_ESM.xlsx-GSE48350-Unnamed_1138
Caption: infection (Fig. 1a and Supplementary 1). Pathway Analysis of upregulated genes showed AGE-RAGE and p5**3**  Supplementary Information 3
Genes (10): ACBD5 CITED1 CYC1 ELMO2 ICE1 OXNAD1 PCF11 PPID PTBP1 RBM39

Column: 41598_2023_30892_MOESM3_ESM.xlsx-GSE48350-Unnamed_1139
Caption: infection (Fig. 1a and Supplementary 1). Pathway Analysis of upregulated genes showed AGE-RAGE and p5**3**  Supplementary Information 3
Genes (8): ALYREF DIABLO GUK1 MBTPS1 PPP6C RAB3A SLC44A1 ZFAND6

Column: 41598_2023_30892_MOESM3_ESM.xlsx-GSE48350-Unnamed_1140
Caption: infection (Fig. 1a and Supplementary 1). Pathway Analysis of upregulated genes showed AGE-RAGE and p5**3**  Supplementary Information 3
Genes (10): CITED2 DDX1 DNAJC14 LRIF1 MAP4K1 NDUFV2 PEBP1 RPL10A SART1 TAF15

Column: 41598_2023_30892_MOESM3_ESM.xlsx-GSE48350-Unnamed_1141
Caption: infection (Fig. 1a and Supplementary 1). Pathway Analysis of upregulated genes showed AGE-RAGE and p5**3**  Supplementary Information 3
Genes (9): ARHGAP19 CCDC137 COX6A1 FAM216A HIGD1A LIMD1 METTL14 PACRG TAF13

Column: 41598_2023_30892_MOESM3_ESM.xlsx-GSE48350-Unnamed_1142
Caption: infection (Fig. 1a and Supplementary 1). Pathway Analysis of upregulated genes showed AGE-RAGE and p5**3**  Supplementary Information 3
Genes (10): ACBD3 ATP6V0B CHMP1A DOLK LTBP4 METTL13 SLC39A9 TAF10 TMEM242 TMEM263
